Paper: PMC7953255
Gene lists read by software from the paper's tables and supplementary files (Rummagene). Names were converted to human gene symbols, whatever the organism studied; row order is not kept.

Column: JGP_202012633.nxml--FXYD_protein
Caption: but not the Cys40Ala single mutant, concluding that glutathionylation at Cys42 increases NKA activity (**Table 1**)  Summary of FXYD protein characteristicsFXYD1↑NKA activity (Fuller et al., 2009; Despa et al., 2005), glutathionylation at Cys42 ↑NKA activity (Bibert et al., 2011), palmitoylation at Cys40 and Cys42↓NKA activity (Tulloch et al., 2011; Hilgemann et al., 2013)FXYD2FXYD3↑NKA activity (Bibert et al., 2006)FXYD4FXYD5FXYD6FXYD7↑FXYD7 stabilization and translocation to the plasma membrane (Moshitzky et al., 2012)
Genes (7): FXYD1, FXYD6, FXYD5, FXYD4, FXYD7, FXYD2, FXYD3
